Paper: PMC13727691
Source: Rummagene, which extracts columns of genes from supplementary tables. Genes are given as human symbols even where the study used another organism, and not in the table's order.

Column: 41598_2026_65152_MOESM1_ESM.pdf-2-Gene_symbols
Genes (38): C12orf75, CCL2, CD83, CENPW, EFEMP1, EGR2, ETV1, ETV5, GRIA4, GSTO1, HHIP, HLF, HPRT1, ICAM1, LRRC17, MRAP2, NDUFAB1, NFE2L3, NMI, NOP10, NUP37, PARPBP, PLGRKT, PPP1R15A, RBM14, REL, RGS10, RHOJ, RNPC3, RTRAF, SLC10A1, TMSB15A, TNFAIP6, TSPYL2, TTC21A, TXNDC9, UQCC2, VLDLR

Column: 41598_2026_65152_MOESM1_ESM.pdf-3-AXIN2
Genes (45): ASPM, BTG2, C4A, CA2, CARD16, CCNA2, CCNB1, CCNB2, CDK1, CENPE, CENPF, CEP55, DIAPH3, DLGAP5, DOCK11, EDIL3, FGF7, FNDC1, FOSB, GDF9, GGH, GNG11, HPF1, IRF1, KIF18A, KIF4A, KNL1, LSMEM1, LXN, MAD2L1, MND1, MRPL47, NR4A2, PBK, PCLAF, PREX2, RAB32, RAD51AP1, RSPO3, SNX7, TNFAIP3, TRMT61B, TUBB2A, TYMS, UBE2T

Column: 41598_2026_65152_MOESM1_ESM.pdf-4-DEPDC1
Genes (31): ADAMTS5, ANLN, ARHGAP11A, BUB1, CABCOCO1, CAV2, CDKN3, GBP3, HMMR, KIF11, KIF14, KIF15, KIF20A, KIF23, MATN2, MELK, MKI67, NCAPG, NDC80, NUF2, PDLIM1, PTTG1, RGCC, RGS4, SKA3, SPC25, TNFSF10, TOP2A, TPX2, TTK, ZFP36
